Paper: PMC12017514 (part 2 of 4)
Source: Rummagene, which extracts columns of genes from supplementary tables. Genes are given as human symbols even where the study used another organism, and not in the table's order.

Column: pgen.1011407.s008.xlsx-SCZ_neurons_hmagma-gene_ensg
Genes (1513): ABCB9, ABCC8, ABCD2, ABHD1, ABHD14A, ABHD14A-ACY1, ABHD14B, ABITRAM, ABTB2, ABTB3, ACADVL, ACHE, ACOT13, ACSS2, ACTB, ACTG1, ACTR5, ACYP2, ADAM10, ADAM23, ADAMTS15, ADAMTS6, ADAMTS8, ADGRB3, ADIPOR2, ADO, ADRA2A, ADSL, AFF1, AGAP3, AGBL4, AGBL5, AGO4, AHCY, AKAP1, AKAP5, AKAP6, AKNAD1, ALAS1, ALDH7A1, ALDOA, ALG8, AMBRA1, AMD1, AMT, ANAPC7, ANG, ANK3, ANKH, ANKHD1, ANKIB1, ANKRD11, ANKRD12, ANKRD13A, ANKRD23, ANKRD39, ANKRD40, ANKRD44, ANKS1B, ANO10, ANO5, AP3M2, AP4E1, APBA1, APEH, APH1A, APOM, ARF5, ARFGAP2, ARFGEF2, ARGLU1, ARHGAP21, ARHGAP28, ARHGEF2, ARID5B, ARIH2, ARK2C, ARL14EP, ARL2, ARL5B, ARL6IP4, ARMC10, ARMC7, ARNT, ARPC3, ARPP19, ARPP21, ARRDC3, AS3MT, ASAP1, ASB6, ASCL1, ASCL5, ASIC1, ATAT1, ATE1, ATF1, ATF4, ATF6B, ATF7, ATF7-NPFF, ATF7IP, ATG13, ATG16L1, ATOSA, ATOSB, ATP2A2, ATP5MC2, ATP5MJ, ATP5PO, ATP6V0E1, ATP8A1, ATRAID, ATXN1, ATXN7, AUH, AUTS2, B3GALNT1, B3GAT1, B3GAT2, B9D1, BABAM2, BACE1, BACH2, BAG4, BAHCC1, BAK1, BASP1, BBC3, BBX, BCL11A, BCL2, BCL2L2, BCL6, BCL7A, BCL9L, BDH2, BDNF, BEND6, BHLHE22, BHLHE41, BICD1, BMP6, BMPR2, BNIP1, BNIPL, BOLA1, BRD2, BRINP1, BRSK2, BSN, BTBD18, BUB1B, C12orf43, C15orf61, C16orf86, C19orf73, C1QL3, C1QTNF4, C1orf21, C1orf216, C1orf56, C2orf69, C2orf80, C3orf62, C3orf70, C4orf36, C4orf50, C6orf136, C6orf47, C6orf62, C9orf50, CA10, CA11, CABP1, CACNA1C, CACNA1G, CACNA1S, CACNA2D3, CACNB1, CACNB2, CACNG6, CACYBP, CADM2, CADM3, CALB2, CALM1, CAMKV, CAPZA1, CARMIL1, CASP2, CASQ1, CATSPERZ, CBX5, CBX6, CCDC134, CCDC148, CCDC25, CCDC6, CCDC71, CCDC85B, CCDC85C, CCDC90B, CCDC92, CCNH, CCP110, CD47, CDC20, CDC42SE1, CDC73, CDH12, CDH13, CDK19, CDK5R1, CDK9, CDS2, CELF1, CEMIP, CENPE, CENPL, CENPT, CERS5, CERS6, CERT1, CHAC2, CHD2, CHD3, CHMP1A, CHMP2A, CHMP6, CHRM3, CHRNA2, CHRNB2, CHST1, CHST2, CHUK, CIAO1, CIAO2B, CIMIP6, CITED2, CIZ1, CKAP5, CKB, CLASP2, CLCN3, CLIP1, CLP1, CLSPN, CLU, CLVS1, CNMD, CNN3, CNNM2, CNNM4, CNOT2, CNTN4, CNTNAP4, CNTNAP5, COG8, COPG1, COPS2, CORO1A, CORO7, CORO7-PAM16, COX11, COX8A, COXFA4, COXFA4L2, CPD, CPEB1, CPEB3, CPEB4, CPNE7, CPNE8, CPSF6, CPT2, CRAT, CREB1, CREB3L4, CREB5, CREBRF, CREM, CRHR1, CRIPT, CRTC2, CRYBG3, CRYZL1, CSE1L, CSK, CSNK1G1, CSNK2B, CSTPP1, CTCF, CTDNEP1, CTDSPL, CTNNA1, CTNNA2, CTNNAL1, CTNND1, CTRL, CTSA, CTSW, CTTNBP2, CUL2, CUL9, CWC22, CWC25, CXXC4, CXXC5, CYB561D2, CYGB, CYP2U1, CYP46A1, CYRIB, CYTH3, DAAM1, DARS2, DBF4, DCAF16, DCAF8, DCC, DCP1A, DCP1B, DDAH1, DDB2, DDHD2, DDX19A, DDX41, DDX55, DDX6, DENND4B, DEPDC1, DERL2, DGKH, DGKI, DGKZ, DHRS11, DHX16, DIABLO, DIP2B, DIPK1A, DLG1, DLG4, DLGAP2, DLGAP3, DLL1, DLX1, DLX2, DMAP1, DMGDH, DMTF1, DNAAF9, DNAH7, DNAJB5, DNAJC27, DNAJC3, DNAL4, DNER, DNM1, DNM3, DNMT3A, DOC2A, DOCK4, DOK3, DOP1A, DOP1B, DPF1, DPF3, DPH1, DPY19L1, DPYSL5, DRD1, DSCAML1, DST, DSTYK, DUSP7, DVL2, DYNLRB1, DZIP1, ECE1, EDC4, EDEM2, EEF1A2, EEFSEC, EFCAB5, EFL1, EFNA5, EFR3B, EGR1, EGR2, EHBP1, EID1, EID3, EIF2AK1, EIF2S2, EIF3B, EIF3E, EIF4G3, EIF5, EIPR1, ELAC2, ELAVL2, ELAVL4, ELF2, ELOVL1, ELP1, ELP2, EMILIN1, EML6, EMSY, EMX1, ENDOG, ENKD1, EPB41L2, EPB41L3, EPB41L4B, EPHA5, EPN2, EPN3, ERCC4, ERRFI1, ESAM, ESCO2, ESRRA, ETF1, ETS2, ETV5, ETV6, EVI5, EXOC4, EXT1, FAM110C, FAM117A, FAM120A, FAM120AOS, FAM120B, FAM135B, FAM168A, FAM171A1, FAM184A, FAM216A, FAM227B, FAM47E, FAM53B, FANCG, FANCL, FBXL18, FBXL20, FBXO11, FBXO31, FBXW7, FER, FGF12, FGF14, FGGY, FIBP, FIGN, FKBPL, FLOT1, FMN1, FMN2, FMNL2, FMNL3, FNBP4, FOSL2, FOXG1, FOXK2, FOXN2, FOXO3, FOXO6, FOXP1, FRMD5, FSCN1, FSIP1, FSTL1, FSTL5, FTCDNL1, FUBP3, FURIN, FUT1, FUT2, FUT9, FXR1, GABARAP, GABBR1, GABBR2, GABPB2, GABRA1, GABRA2, GABRA5, GABRB3, GABRG2, GALK2, GALNT10, GALNT12, GALNT17, GALNT4, GARIN5A, GAS2L3, GAS7, GATAD2B, GATB, GCC1, GCLC, GCNT4, GDE1, GEMIN6, GFOD1, GFUS, GGA3, GGNBP2, GGT7, GIT2, GLI1, GLMN, GLRX2, GLS2, GLT8D2, GLUL, GLYCTK, GMCL1, GMEB2, GMIP, GNAI1, GNAI2, GNAO1, GNG7, GNL3, GOPC, GOSR1, GPANK1, GPM6A, GPN3, GPR135, GPR137, GPR158, GPR3, GPR52, GPRC5B, GRAMD1B, GREM2, GRIA1, GRIA2, GRIA4, GRIN2A, GRIN2B, GRM1, GRM4, GRM5, GRM7, GRM8, GRPEL1, GSE1, GSTO1, GSTO2, GTF2A1, GTF2H4, GTF2I, GTF2IRD1, H2AC11, H2AC12, H2AC17, H2AC8, H2BC10, H2BC11, H2BC12, H2BC17, H2BC4, H2BC6, H3C12, H3C6, H3C8, H4C4, H4C5, H4C8, H4C9, HAPLN1, HARBI1, HARS1, HARS2, HAT1, HCN1, HDDC3, HECW2, HEXIM1, HIC1, HIVEP1, HLA-DMA, HLF, HMGA1, HMGCR, HMGN4, HNRNPA1, HNRNPK, HP1BP3, HPF1, HS6ST3, HSDL2, HSPA12A, HSPA1L, HSPA9, IBTK, IDH1, IDH3B, IER2, IER3, IER5, IFNAR1, IFNGR2, IFRD1, IFT57, IFT74, IFT81, IGBP1C, IGSF8, IGSF9B, ILDR2, INA, INHBA, INHBC, INHBE, INKA2, INSYN1, IP6K1, IP6K2, IQANK1, IQCH, IRF2, IRS2, ITCH, ITFG1, ITGA9, ITSN1, IZUMO1, JADE1, JAK1, JAKMIP1, JAM3, JHY, JKAMP, JMJD1C, JMJD6, JMY, JPH3, JPT1, JRK, JTB, KALRN, KANSL1, KAT5, KAT7, KBTBD4, KBTBD8, KCNA2, KCNA3, KCNAB3, KCNB1, KCNC1, KCND3, KCNF1, KCNG1, KCNH3, KCNIP2, KCNJ11, KCNJ9, KCNK3, KCNK9, KCNMA1, KCNN1, KCNQ3, KCNQ5, KCNS1, KCTD13, KCTD21, KDM3B, KDM4A, KHDC1, KHDC4, KHDRBS3, KHK, KIAA0319L, KIAA1549, KIAA1614, KIF17, KIF21A, KIF21B, KIF24, KIF5B, KIRREL3, KLF10, KLF13, KLF6, KLF7, KLHDC8B, KLHL2, KLHL20, KLHL29, KMO, KMT2A, KMT2E, KMT5A, KNTC1, KRIT1, KYAT3, L3HYPDH, LAMTOR2, LARGE1, LCORL, LDLRAD3, LDLRAD4, LEMD2, LETM2, LIN7B, LINGO1, LMAN2L, LNX2, LOC112694756, LOC127898563, LOC128031837, LOC128092252, LOC128125816, LOC728392, LONRF1, LRATD1, LRCH1, LRP1, LRP1B, LRP8, LRRC4, LRRC57, LRRC8E, LRRC9, LRRN1, LRRN2, LRRN3, LRRTM2, LRRTM4, LSM1, LSM2, MAD1L1, MAIP1, MAMSTR, MAN1A2, MAN2A1, MAN2A2, MAP1A, MAP1LC3A, MAP1LC3B, MAP2K5, MAP2K7, MAP3K12, MAP3K9, MAP7D1, MAP9, MAPK1, MAPK10, MAPK11, MAPK3, MAPK7, MAPRE3, MAPT, MARCHF4, MARCKS, MARK2, MARK3, MATR3, MAU2, MAX, MAZ, MCHR1, MDC1, MDM4, MED18, MED19, MED30, MED8, MEF2C, METAP1D, METTL21A, METTL5, METTL9, MEX3C, MFAP1, MFHAS1, MGRN1, MICA, MICAL1, MINDY2, MIS12, MKLN1, MKRN2, MKRN2OS, MLF2, MLLT11, MLXIP, MMP16, MMP24, MMP24OS, MOB3B, MOSMO, MPHOSPH9, MPL, MPPED1, MPPED2, MRM2, MRPL33, MRPL47, MRPS27, MRPS30, MRPS33, MRPS7, MRTFA, MSH6, MSI2, MSMO1, MSRA, MST1, MTCL2, MTHFD1, MTMR4, MTMR7, MTRFR, MYCBP, MYCBPAP, MYL5, MYO1B, MYO1D, MYO5A, MYO5C, MYORG, MYOT, MYRF, MYT1L, MZF1, NAA40, NACC1, NAE1, NAGA, NAP1L1, NAT16, NCAM1, NCAN, NCAPG, NCAPH, NCOR2, NCS1, NDFIP2, NDRG4, NDST3, NDUFA6, NDUFB5, NDUFS1, NDUFS3, NDUFV2, NEBL, NECTIN1, NEGR1, NELL1, NETO2, NEURL2, NEUROD2, NFASC, NFIA, NFIB, NFIX, NGEF, NIP7, NISCH, NKAIN2, NMD3, NME6, NMT1, NMT2, NOL4, NOL7, NOP56, NOS1, NOVA1, NPAS2, NPAS3, NPHP3, NPRL2, NPTX1, NPTXR, NR1H3, NR2F1, NRCAM, NRG3, NRGN, NRIP1, NRM, NRP1, NRSN1, NRXN1, NSD3, NSMCE4A, NSUN2, NSUN6, NT5C2, NT5C3A, NT5DC2, NTM, NTMT1, NUCLEOLIN, NUDCD3, NUDT1, NUF2, NUFIP2, NUP85, NUP88, NUTF2, OAZ2, OGFOD2, OLA1, OLFM2, OLFM3, OPCML, OPRD1, OSBP2, OSBPL10, OSBPL3, OST4, OSTF1, OTUB1, OVCA2, P2RX3, P3H2, P4HTM, PACSIN3, PAFAH1B1, PAGR1, PAICS, PALS2, PBRM1, PBX1, PCBP4, PCDH7, PCDH8, PCDH9, PCDHA2, PCDHA3, PCDHA4, PCDHA5, PCDHA6, PCDHAC1, PCDHAC2, PCDHB10, PCDHB15, PCDHB3, PCDHB4, PCDHB9, PCDHGA1, PCDHGA8, PCIF1, PCLAF, PCLO, PCNA, PCNX1, PCSK1, PCYOX1L, PDCD10, PDE4D, PDF, PEA15, PEG10, PEX16, PEX5L, PFKFB2, PGAM5, PGAP1, PGM2L1, PHACTR1, PHACTR4, PHETA2, PHF14, PHF21A, PHKB, PIGF, PIGM, PIGN, PIGO, PIGU, PIGZ, PIK3C2B, PIM3, PINX1, PIPOX, PITPNC1, PITPNM2, PJA2, PKD2L2, PKIB, PKNOX2, PKP4, PLA2G15, PLB1, PLCL1, PLCL2, PLK2, PLPP5, PNPLA7, POC1B, POC1B-GALNT4, POGZ, POLK, POU6F2, PPDPF, PPFIA3, PPM1E, PPM1M, PPP1CB, PPP1R13B, PPP1R16B, PPP1R18, PPP1R1B, PPP2R2A, PPP2R3C, PPP2R5E, PPP3CA, PPP3CC, PPP3R1, PPT2, PPTC7, PRCD, PRDM11, PRDM15, PRDX5, PRICKLE2, PRIM2, PRKAB1, PRKAR2A, PRMT1, PRMT7, PRORP, PROX1, PRP4K, PRPF38B, PRR13, PRRT1, PRRT2, PSIP1, PSKH1, PSMB10, PSMB2, PSMB4, PSMD11, PSMD6, PSME4, PTBP3, PTCD2, PTGER3, PTK2B, PTK7, PTPA, PTPMT1, PTPRF, PTPRH, PTPRO, PTPRS, PTPRT, PURB, PUS3, QKI, QNG1, QTMAN, R3HDM2, RAB13, RAB3C, RAB5IF, RABGAP1L, RAD21L1, RAD51C, RAD9A, RAI1, RALBP1, RALY, RANBP10, RARB, RASGRP1, RASIP1, RBFOX1, RBKS, RBM23, RBM26, RBM5, RBM6, RBMXL1, RBPJ, RBX1, RCBTB1, RCC1, RCE1, RCOR2, REEP2, REEP3, RERE, RETREG3, REV3L, RGS5, RGS6, RILPL1, RILPL2, RIMS1, RIMS2, RIMS3, RIPOR1, RIPOR2, RMI1, RNASE4, RNASEH2C, RNF111, RNF123, RNF145, RNF180, RNF227, RNF38, RNF4, RO60, RORA, RPAIN, RPAP2, RPL29, RPS19BP1, RPS27, RPTOR, RRP36, RRP9, RSPO2, RSPO3, RSRC2, RTKN2, RTN1, RTN4, RTN4RL1, RTN4RL2, RUSC2, RXRB, RYR2, S1PR3, SACK1C, SACK1F, SACK1H, SAE1, SAFB, SAFB2, SAMD3, SATB1, SATB2, SAXO2, SBNO1, SCAMP2, SCAND3, SCN3A, SCN8A, SDC3, SEC14L2, SEC23A, SEC62, SECISBP2L, SELENOH, SEMA4C, SEMA6C, SEMA6D, SEMA7A, SEPTIN3, SEPTIN4, SERGEF, SERINC5, SERP2, SETBP1, SETD5, SETD6, SEZ6, SFXN2, SFXN5, SGCE, SGSM3, SGTA, SH2B1, SH2D3C, SH2D5, SHMT2, SIAE, SIL1, SIPA1L1, SIPA1L3, SIRT5, SLC12A5, SLC12A9, SLC25A12, SLC25A27, SLC25A40, SLC25A48, SLC2A3, SLC32A1, SLC38A10, SLC39A1, SLC39A10, SLC39A14, SLC39A3, SLC39A6, SLC39A7, SLC43A1, SLC45A1, SLC4A10, SLC4A8, SLC66A2, SLC7A6OS, SLC8A3, SLC9B1, SLC9B2, SLIT2, SLTM, SMAD3, SMAP1, SMDT1, SMG6, SMG7, SMIM15, SMIM29, SMPD3, SNAP91, SNCA, SND1, SNIP1, SNORC, SNPH, SNRNP200, SNTB2, SNU13, SNX1, SNX8, SOCS4, SORCS1, SORCS3, SORL1, SOSTDC1, SOX2, SOX5, SP3, SP4, SP7, SP9, SPA17, SPAG16, SPATA25, SPATA33, SPATS2, SPATS2L, SPCS2, SPCS3, SPDYA, SPECC1, SPG7, SPINDOC, SPOCK1, SPOP, SPOPL, SPOUT1, SPR, SPRY2, SPRY4, SPTBN1, SPTSSB, SREBF1, SREBF2, SRF, SRPK2, SRR, SRRM4, SRRT, SRSF7, SSBP3, SSH2, SSR2, ST3GAL3, ST7L, STAC3, STAG1, STIP1, STK17B, STK40, STOML2, STT3B, STUM, STX10, STX16, STXBP4, SUFU, SUGP1, SUMF1, SUN1, SUN2, SV2A, SWSAP1, SYN2, SYNE4, SYNGR1, SYNPR, SYT1, SYT13, SZT2, TAC1, TAC3, TACC1, TADA1, TADA2B, TAF10, TAF5L, TAMM41, TAOK2, TARDBP, TARS3, TBC1D10B, TBC1D14, TBC1D2, TBC1D5, TBC1D8, TBL1XR1, TBR1, TCF20, TCF4, TCTN1, TDP2, TENM3, TERF2, TEX14, TFR2, THAP11, THBS1, THOC7, THRB, THUMPD3, TICAM2, TIMELESS, TIMM10, TKT, TLCD3B, TLE3, TM9SF3, TMBIM6, TMED2, TMED7, TMED7-TICAM2, TMEFF1, TMEFF2, TMEM108, TMEM127, TMEM132D, TMEM158, TMEM161A, TMEM161B, TMEM17, TMEM178A, TMEM178B, TMEM200A, TMEM200C, TMEM208, TMEM219, TMEM245, TMEM268, TMEM62, TMTC1, TMTC2, TMUB1, TMX1, TMX2, TNNC1, TNR, TNRC18, TNRC6B, TOB2, TOMM5, TOP6BL, TOR2A, TOX, TP53BP1, TP53INP2, TPBG, TPP2, TPRA1, TRA2B, TRAPPC1, TRAPPC3, TRAPPC6B, TRIM35, TRIM8, TRIM9, TRIP4, TRIP6, TRMT1, TRMT61B, TRNAU1AP, TRPC4, TRPS1, TSC22D1, TSEN15, TSHZ3, TSN, TSNAXIP1, TSPAN16, TTC12, TTC39B, TTL, TTYH3, TUBB, TUBG1, TUBG2, TUBGCP4, TWF2, TXNRD1, TYW5, UBA6, UBALD1, UBE2D3, UBE2G1, UBE2L6, UBE2M, UBE2Q1, UBE3D, UBIAD1, UBN1, UBQLN4, UBR3, UCHL5, UFSP1, UGGT2, ULK3, UNC5A, UNC79, UQCC2, UQCC5, URB2, USP19, USP4, USP42, UTP4, UTP6, VARS2, VCP, VEGFA, VPS33A, VPS33B, VPS35L, VPS37B, VPS45, VPS4A, VSIG2, VWC2, WBP1L, WDFY3, WDHD1, WDR17, WDR18, WDR55, WDR6, WDR76, WDR82, WDR87, WNT2B, WNT4, WSCD2, XPNPEP3, XRRA1, XXYLT1, YJEFN3, YOD1, YPEL1, YPEL4, YWHAB, YWHAE, ZBTB1, ZBTB18, ZBTB25, ZBTB39, ZCCHC14, ZCCHC8, ZDHHC14, ZDHHC2, ZDHHC5, ZEB2, ZER1, ZFHX3, ZFPM2, ZKSCAN3, ZKSCAN8, ZMAT2, ZMAT4, ZMYM4, ZNF12, ZNF184, ZNF277, ZNF318, ZNF362, ZNF365, ZNF391, ZNF589, ZNF592, ZNF623, ZNF638, ZNF664, ZNF747, ZNF768, ZNF784, ZNF79, ZNRF3, ZSCAN12, ZSCAN16, ZSCAN20, ZSCAN26, ZSCAN29, ZSCAN31, ZSWIM6

Column: pgen.1011407.s008.xlsx-SCZ_neurons_hmagma-gene_name
Genes (1519): ABCB9, ABCC8, ABCD2, ABHD1, ABHD14A, ABHD14A-ACY1, ABHD14B, ABITRAM, ABTB2, ABTB3, ACADVL, ACHE, ACOT13, ACSS2, ACTB, ACTG1, ACTR5, ACYP2, ADAM10, ADAM23, ADAMTS15, ADAMTS6, ADAMTS8, ADGRB3, ADIPOR2, ADO, ADRA2A, ADSL, AFF1, AGAP3, AGBL4, AGBL5, AGO4, AHCY, AKAP1, AKAP5, AKAP6, AKNAD1, ALAS1, ALDH7A1, ALDOA, ALG8, AMBRA1, AMD1, AMT, ANAPC7, ANG, ANK3, ANKH, ANKHD1, ANKIB1, ANKRD11, ANKRD12, ANKRD13A, ANKRD23, ANKRD39, ANKRD40, ANKRD44, ANKS1B, ANO10, ANO5, AP3M2, AP4E1, APBA1, APEH, APH1A, APOM, ARF5, ARFGAP2, ARFGEF2, ARGLU1, ARHGAP21, ARHGAP28, ARHGEF2, ARID5B, ARIH2, ARK2C, ARL14EP, ARL2, ARL5B, ARL6IP4, ARMC10, ARMC7, ARNT, ARPC3, ARPP19, ARPP21, ARRDC3, AS3MT, ASAP1, ASB3, ASB6, ASCL1, ASCL5, ASIC1, ATAT1, ATE1, ATF1, ATF4, ATF6B, ATF7, ATF7-NPFF, ATF7IP, ATG13, ATG16L1, ATOSA, ATOSB, ATP2A2, ATP5MC2, ATP5MJ, ATP5PO, ATP6V0E1, ATP8A1, ATRAID, ATXN1, ATXN7, AUH, AUTS2, B3GALNT1, B3GAT1, B3GAT2, B9D1, BABAM2, BACE1, BACH2, BAG4, BAHCC1, BAK1, BASP1, BBC3, BBX, BCL11A, BCL2, BCL2L2, BCL6, BCL7A, BCL9L, BDH2, BDNF, BEND6, BHLHE22, BHLHE41, BICD1, BMP6, BMPR2, BNIP1, BNIPL, BOLA1, BRD2, BRINP1, BRSK2, BSN, BTBD18, BUB1B, BUB1B-PAK6, C12orf43, C15orf61, C16orf86, C19orf73, C1QL3, C1QTNF4, C1orf21, C1orf216, C1orf56, C2orf69, C2orf80, C3orf62, C3orf70, C4orf36, C4orf50, C6orf136, C6orf47, C6orf62, C9orf50, CA10, CA11, CABP1, CACNA1C, CACNA1G, CACNA1S, CACNA2D3, CACNB1, CACNB2, CACNG6, CACYBP, CADM2, CADM3, CALB2, CALM1, CAMKV, CAPZA1, CARMIL1, CASP2, CASQ1, CATSPERZ, CBX5, CBX6, CCDC134, CCDC148, CCDC25, CCDC6, CCDC71, CCDC85B, CCDC85C, CCDC90B, CCDC92, CCNH, CCP110, CD47, CDC20, CDC42SE1, CDC73, CDH12, CDH13, CDK19, CDK5R1, CDK9, CDS2, CELF1, CEMIP, CENPE, CENPL, CENPT, CERS5, CERS6, CERT1, CHAC2, CHD2, CHD3, CHMP1A, CHMP2A, CHMP6, CHRM3, CHRNA2, CHRNB2, CHST1, CHST2, CHUK, CIAO1, CIAO2B, CIMIP6, CITED2, CIZ1, CKAP5, CKB, CLASP2, CLCN3, CLIP1, CLP1, CLSPN, CLU, CLVS1, CNMD, CNN3, CNNM2, CNNM4, CNOT2, CNTN4, CNTNAP4, CNTNAP5, COG8, COPG1, COPS2, CORO1A, CORO7, CORO7-PAM16, COX11, COX8A, COXFA4, COXFA4L2, CPD, CPEB1, CPEB3, CPEB4, CPNE7, CPNE8, CPSF6, CPT2, CRAT, CREB1, CREB3L4, CREB5, CREBRF, CREM, CRHR1, CRIPT, CRTC2, CRYBG3, CRYZL1, CSE1L, CSK, CSNK1G1, CSNK2B, CSTPP1, CTCF, CTDNEP1, CTDSPL, CTNNA1, CTNNA2, CTNNAL1, CTNND1, CTRL, CTSA, CTSW, CTTNBP2, CUL2, CUL9, CWC22, CWC25, CXXC4, CXXC5, CYB561D2, CYGB, CYP2U1, CYP46A1, CYRIB, CYTH3, DAAM1, DARS2, DBF4, DCAF16, DCAF8, DCC, DCP1A, DCP1B, DDAH1, DDB2, DDHD2, DDX19A, DDX41, DDX55, DDX6, DENND4B, DEPDC1, DERL2, DGKH, DGKI, DGKZ, DHRS11, DHX16, DIABLO, DIP2B, DIPK1A, DLG1, DLG4, DLGAP2, DLGAP3, DLL1, DLX1, DLX2, DMAP1, DMGDH, DMTF1, DNAAF9, DNAH7, DNAJB5, DNAJC27, DNAJC3, DNAL4, DNER, DNM1, DNM3, DNMT3A, DOC2A, DOCK4, DOK3, DOP1A, DOP1B, DPF1, DPF3, DPH1, DPY19L1, DPYSL5, DRD1, DSCAML1, DST, DSTYK, DUSP7, DVL2, DYNLRB1, DZIP1, ECE1, EDC4, EDEM2, EEF1A2, EEFSEC, EFCAB5, EFL1, EFNA5, EFR3B, EGR1, EGR2, EHBP1, EID1, EID3, EIF2AK1, EIF2S2, EIF3B, EIF3E, EIF4G3, EIF5, EIPR1, ELAC2, ELAVL2, ELAVL4, ELF2, ELOVL1, ELP1, ELP2, EMILIN1, EML6, EMSY, EMX1, ENDOG, ENKD1, EPB41L2, EPB41L3, EPB41L4B, EPHA5, EPN2, EPN3, ERCC4, ERRFI1, ESAM, ESCO2, ESRRA, ETF1, ETS2, ETV5, ETV6, EVI5, EXOC4, EXT1, FAM110C, FAM117A, FAM120A, FAM120AOS, FAM120B, FAM135B, FAM168A, FAM171A1, FAM184A, FAM216A, FAM227B, FAM47E, FAM53B, FANCG, FANCL, FBXL18, FBXL20, FBXO11, FBXO31, FBXW7, FER, FGF12, FGF14, FGGY, FIBP, FIGN, FKBPL, FLOT1, FMN1, FMN2, FMNL2, FMNL3, FNBP4, FOSL2, FOXG1, FOXK2, FOXN2, FOXO3, FOXO6, FOXP1, FRMD5, FSCN1, FSIP1, FSTL1, FSTL5, FTCDNL1, FUBP3, FURIN, FUT1, FUT2, FUT9, FXR1, GABARAP, GABBR1, GABBR2, GABPB2, GABRA1, GABRA2, GABRA5, GABRB3, GABRG2, GALK2, GALNT10, GALNT12, GALNT13, GALNT17, GALNT4, GARIN5A, GAS2L3, GAS7, GATAD2B, GATB, GCC1, GCLC, GCNT4, GDE1, GEMIN6, GFOD1, GFUS, GGA3, GGNBP2, GGT7, GIT2, GLI1, GLMN, GLRX2, GLS2, GLT8D2, GLUL, GLYCTK, GMCL1, GMEB2, GMIP, GNAI1, GNAI2, GNAO1, GNG7, GNL3, GOPC, GOSR1, GPANK1, GPM6A, GPN3, GPR135, GPR137, GPR158, GPR3, GPR52, GPRC5B, GRAMD1B, GREM2, GRIA1, GRIA2, GRIA4, GRIN2A, GRIN2B, GRM1, GRM4, GRM5, GRM7, GRM8, GRPEL1, GSE1, GSTO1, GSTO2, GTF2A1, GTF2H4, GTF2I, GTF2IRD1, H2AC11, H2AC12, H2AC17, H2AC8, H2BC10, H2BC11, H2BC12, H2BC17, H2BC4, H2BC6, H3C12, H3C6, H3C8, H4C4, H4C5, H4C8, H4C9, HAPLN1, HARBI1, HARS1, HARS2, HAT1, HCN1, HDDC3, HECW2, HEXIM1, HIC1, HIVEP1, HLA-DMA, HLF, HMGA1, HMGCR, HMGN4, HNRNPA1, HNRNPK, HP1BP3, HPF1, HS6ST3, HSDL2, HSPA12A, HSPA1L, HSPA9, IBTK, IDH1, IDH3B, IER2, IER3, IER5, IFNAR1, IFNGR2, IFRD1, IFT57, IFT74, IFT81, IGBP1C, IGSF8, IGSF9B, ILDR2, INA, INHBA, INHBC, INHBE, INKA2, INSYN1, IP6K1, IP6K2, IQANK1, IQCH, IRF2, IRS2, ITCH, ITFG1, ITGA9, ITSN1, IZUMO1, JADE1, JAK1, JAKMIP1, JAM3, JHY, JKAMP, JMJD1C, JMJD6, JMY, JPH3, JPT1, JRK, JTB, KALRN, KANSL1, KAT5, KAT7, KBTBD4, KBTBD8, KCNA2, KCNA3, KCNAB3, KCNB1, KCNC1, KCND3, KCNF1, KCNG1, KCNH3, KCNIP2, KCNJ11, KCNJ9, KCNK3, KCNK9, KCNMA1, KCNN1, KCNQ3, KCNQ5, KCNS1, KCTD13, KCTD21, KDM3B, KDM4A, KHDC1, KHDC4, KHDRBS3, KHK, KIAA0319L, KIAA1549, KIAA1614, KIF17, KIF21A, KIF21B, KIF24, KIF5B, KIRREL3, KLF10, KLF13, KLF6, KLF7, KLHDC8B, KLHL2, KLHL20, KLHL29, KMO, KMT2A, KMT2E, KMT5A, KNTC1, KRIT1, KYAT3, L3HYPDH, LAMTOR2, LARGE1, LCORL, LDLRAD3, LDLRAD4, LEMD2, LETM2, LIN7B, LINGO1, LMAN2L, LNX2, LOC112694756, LOC127898563, LOC128031837, LOC128092252, LOC128125816, LOC728392, LONRF1, LRATD1, LRCH1, LRP1, LRP1B, LRP8, LRRC4, LRRC57, LRRC8E, LRRC9, LRRN1, LRRN2, LRRN3, LRRTM2, LRRTM4, LSM1, LSM2, MAD1L1, MAIP1, MAMSTR, MAN1A2, MAN2A1, MAN2A2, MAP1A, MAP1LC3A, MAP1LC3B, MAP2K5, MAP2K7, MAP3K12, MAP3K9, MAP7D1, MAP9, MAPK1, MAPK10, MAPK11, MAPK3, MAPK7, MAPRE3, MAPT, MARCHF4, MARCKS, MARK2, MARK3, MATR3, MAU2, MAX, MAZ, MCHR1, MDC1, MDM4, MED18, MED19, MED30, MED8, MEF2C, METAP1D, METTL21A, METTL5, METTL9, MEX3C, MFAP1, MFHAS1, MGRN1, MICA, MICAL1, MINDY2, MIS12, MKLN1, MKRN2, MKRN2OS, MLF2, MLLT11, MLXIP, MMP16, MMP24, MMP24OS, MOB3B, MOSMO, MPHOSPH9, MPL, MPPED1, MPPED2, MRM2, MRPL33, MRPL47, MRPS27, MRPS30, MRPS33, MRPS7, MRTFA, MSH6, MSI2, MSMO1, MSRA, MST1, MTCL2, MTHFD1, MTMR4, MTMR7, MTRFR, MYCBP, MYCBPAP, MYL5, MYO1B, MYO1D, MYO5A, MYO5C, MYORG, MYOT, MYRF, MYT1L, MZF1, NAA40, NACC1, NAE1, NAGA, NAP1L1, NAT16, NCAM1, NCAN, NCAPG, NCAPH, NCOR2, NCS1, NDFIP2, NDRG4, NDST3, NDUFA6, NDUFB5, NDUFS1, NDUFS3, NDUFV2, NEBL, NECTIN1, NEGR1, NELL1, NETO2, NEURL2, NEUROD2, NFASC, NFIA, NFIB, NFIX, NGEF, NIP7, NISCH, NKAIN2, NMD3, NME6, NMT1, NMT2, NOL4, NOL7, NOP56, NOS1, NOVA1, NPAS2, NPAS3, NPHP3, NPRL2, NPTX1, NPTXR, NR1H3, NR2F1, NRCAM, NRG3, NRGN, NRIP1, NRM, NRP1, NRSN1, NRXN1, NSD3, NSMCE4A, NSUN2, NSUN6, NT5C2, NT5C3A, NT5DC2, NTM, NTMT1, NUCLEOLIN, NUDCD3, NUDT1, NUF2, NUFIP2, NUP85, NUP88, NUTF2, OAZ2, OGFOD2, OLA1, OLFM2, OLFM3, OPCML, OPRD1, OSBP2, OSBPL10, OSBPL3, OST4, OSTF1, OTUB1, OVCA2, P2RX3, P3H2, P4HTM, PACSIN3, PAFAH1B1, PAGR1, PAICS, PAK6, PALS2, PBRM1, PBX1, PCBP4, PCDH7, PCDH8, PCDH9, PCDHA2, PCDHA3, PCDHA4, PCDHA5, PCDHA6, PCDHAC1, PCDHAC2, PCDHB10, PCDHB15, PCDHB3, PCDHB4, PCDHB9, PCDHGA1, PCDHGA8, PCIF1, PCLAF, PCLO, PCNA, PCNX1, PCSK1, PCYOX1L, PDCD10, PDE4D, PDF, PEA15, PEG10, PEX16, PEX5L, PFKFB2, PGAM5, PGAP1, PGM2L1, PHACTR1, PHACTR4, PHETA2, PHF14, PHF21A, PHKB, PIGF, PIGM, PIGN, PIGO, PIGU, PIGZ, PIK3C2B, PIM3, PINX1, PIPOX, PITPNC1, PITPNM2, PJA2, PKD2L2, PKIB, PKNOX2, PKP4, PLA2G15, PLB1, PLCL1, PLCL2, PLK2, PLPP5, PNPLA7, POC1B, POC1B-GALNT4, POGZ, POLK, POU6F2, PPDPF, PPFIA3, PPM1E, PPM1M, PPP1CB, PPP1R13B, PPP1R16B, PPP1R18, PPP1R1B, PPP2R2A, PPP2R3C, PPP2R5E, PPP3CA, PPP3CC, PPP3R1, PPT2, PPTC7, PRCD, PRDM11, PRDM15, PRDX5, PRICKLE2, PRIM2, PRKAB1, PRKAR2A, PRMT1, PRMT7, PRORP, PROX1, PRP4K, PRPF38B, PRR13, PRRT1, PRRT2, PSIP1, PSKH1, PSMB10, PSMB2, PSMB4, PSMD11, PSMD6, PSME4, PTBP3, PTCD2, PTGER3, PTK2B, PTK7, PTPA, PTPMT1, PTPRF, PTPRH, PTPRO, PTPRS, PTPRT, PURB, PUS3, QKI, QNG1, QTMAN, R3HDM2, RAB13, RAB3C, RAB5IF, RABGAP1L, RAD21L1, RAD51C, RAD9A, RAI1, RALBP1, RALY, RANBP10, RARB, RASGRP1, RASIP1, RBFOX1, RBKS, RBM23, RBM26, RBM5, RBM6, RBMXL1, RBPJ, RBX1, RCBTB1, RCC1, RCE1, RCOR2, REEP2, REEP3, RERE, RETREG3, REV3L, RFLNA, RGS5, RGS6, RILPL1, RILPL2, RIMS1, RIMS2, RIMS3, RIPOR1, RIPOR2, RMI1, RNASE4, RNASEH2C, RNF111, RNF123, RNF145, RNF180, RNF227, RNF38, RNF4, RO60, RORA, RPAIN, RPAP2, RPL29, RPS19BP1, RPS27, RPTOR, RRP36, RRP9, RSPO2, RSPO3, RSRC2, RTKN2, RTN1, RTN4, RTN4RL1, RTN4RL2, RUSC2, RXRB, RYR2, S1PR3, SACK1C, SACK1F, SACK1H, SAE1, SAFB, SAFB2, SAMD3, SATB1, SATB2, SAXO2, SBNO1, SCAMP2, SCAND3, SCN3A, SCN8A, SDC3, SEC14L2, SEC23A, SEC62, SECISBP2L, SELENOH, SEMA4C, SEMA6C, SEMA6D, SEMA7A, SEPTIN3, SEPTIN4, SERGEF, SERINC5, SERP2, SETBP1, SETD5, SETD6, SEZ6, SFXN2, SFXN5, SGCE, SGSM3, SGTA, SH2B1, SH2D3C, SH2D5, SHMT2, SIAE, SIL1, SIPA1L1, SIPA1L3, SIRT5, SLC12A5, SLC12A9, SLC25A12, SLC25A27, SLC25A40, SLC25A48, SLC2A3, SLC32A1, SLC38A10, SLC39A1, SLC39A10, SLC39A14, SLC39A3, SLC39A6, SLC39A7, SLC43A1, SLC45A1, SLC4A10, SLC4A8, SLC66A2, SLC7A6OS, SLC8A3, SLC9B1, SLC9B2, SLIT2, SLTM, SMAD3, SMAP1, SMDT1, SMG6, SMG7, SMIM15, SMIM29, SMPD3, SNAP91, SNCA, SND1, SNIP1, SNORC, SNPH, SNRNP200, SNTB2, SNU13, SNX1, SNX8, SOCS4, SORCS1, SORCS3, SORL1, SOSTDC1, SOX2, SOX5, SP3, SP4, SP7, SP9, SPA17, SPAG16, SPATA25, SPATA33, SPATS2, SPATS2L, SPCS2, SPCS3, SPDYA, SPECC1, SPG7, SPINDOC, SPOCK1, SPOP, SPOPL, SPOUT1, SPR, SPRY2, SPRY4, SPTBN1, SPTSSB, SREBF1, SREBF2, SRF, SRPK2, SRR, SRRM4, SRRT, SRSF7, SSBP3, SSH2, SSR2, ST3GAL3, ST7L, STAC3, STAG1, STIP1, STK17B, STK40, STOML2, STT3B, STUM, STX10, STX16, STXBP4, SUFU, SUGP1, SUMF1, SUN1, SUN2, SV2A, SWSAP1, SYN2, SYNE4, SYNGR1, SYNPR, SYT1, SYT13, SZT2, TAC1, TAC3, TACC1, TADA1, TADA2B, TAF10, TAF5L, TAMM41, TAOK2, TARDBP, TARS3, TBC1D10B, TBC1D14, TBC1D2, TBC1D5, TBC1D7, TBC1D8, TBL1XR1, TBR1, TCF20, TCF4, TCTN1, TDP2, TENM3, TERF2, TEX14, TFR2, THAP11, THBS1, THOC7, THRB, THUMPD3, TICAM2, TIMELESS, TIMM10, TKT, TLCD3B, TLE3, TM9SF3, TMBIM6, TMED2, TMED7, TMED7-TICAM2, TMEFF1, TMEFF2, TMEM108, TMEM127, TMEM132D, TMEM158, TMEM161A, TMEM161B, TMEM17, TMEM178A, TMEM178B, TMEM200A, TMEM200C, TMEM208, TMEM219, TMEM245, TMEM268, TMEM62, TMTC1, TMTC2, TMUB1, TMX1, TMX2, TNNC1, TNR, TNRC18, TNRC6B, TOB2, TOMM5, TOP6BL, TOR2A, TOX, TP53BP1, TP53INP2, TPBG, TPP2, TPRA1, TRA2B, TRAPPC1, TRAPPC3, TRAPPC6B, TRIM35, TRIM8, TRIM9, TRIP4, TRIP6, TRMT1, TRMT61B, TRNAU1AP, TRPC4, TRPS1, TSC22D1, TSEN15, TSHZ3, TSN, TSNAXIP1, TSPAN16, TTC12, TTC39B, TTL, TTYH3, TUBB, TUBG1, TUBG2, TUBGCP4, TWF2, TXNRD1, TYW5, UBA6, UBALD1, UBE2D3, UBE2G1, UBE2L6, UBE2M, UBE2Q1, UBE3D, UBIAD1, UBN1, UBQLN4, UBR3, UCHL5, UFSP1, UGGT2, ULK3, UNC5A, UNC79, UQCC2, UQCC5, URB2, USP19, USP4, USP42, UTP4, UTP6, VARS2, VCP, VEGFA, VPS33A, VPS33B, VPS35L, VPS37B, VPS45, VPS4A, VSIG2, VWC2, WBP1L, WDFY3, WDHD1, WDR17, WDR18, WDR55, WDR6, WDR76, WDR82, WDR87, WNT2B, WNT4, WSCD2, XPNPEP3, XRRA1, XXYLT1, YJEFN3, YOD1, YPEL1, YPEL4, YWHAB, YWHAE, ZBTB1, ZBTB18, ZBTB25, ZBTB39, ZCCHC14, ZCCHC8, ZDHHC14, ZDHHC2, ZDHHC5, ZEB2, ZER1, ZFHX3, ZFPM2, ZKSCAN3, ZKSCAN8, ZMAT2, ZMAT4, ZMYM4, ZNF12, ZNF184, ZNF277, ZNF318, ZNF362, ZNF365, ZNF391, ZNF589, ZNF592, ZNF623, ZNF638, ZNF664, ZNF747, ZNF768, ZNF784, ZNF79, ZNRF3, ZSCAN12, ZSCAN16, ZSCAN20, ZSCAN26, ZSCAN29, ZSCAN31, ZSWIM6

Column: pgen.1011407.s008.xlsx-AD_Jansen2019_oligo_hmagma-gene_ensg; pgen.1011407.s008.xlsx-AD_Jansen2019_oligo_hmagma-gene_name
Genes (46): ABAT, ADAM10, ADAMTS4, APH1B, APOC1, APOE, APPL1, BCKDK, BIN1, CCDC25, CCDC6, CLASRP, CLPTM1, CLU, CTSW, DOC2A, EED, EIF4G3, ENAH, FBXL19, FIBP, FIMP1, INAVA, KAT8, NDUFS2, PFKFB2, PICALM, PLEKHA1, PRR14, RAPGEF2, RELB, SCARA3, SETD1A, SORL1, SRP9, TLCD3B, TOMM40, YOD1, ZKSCAN1, ZNF3, ZNF646, ZNF652, ZNF668, ZNF688, ZNF689, ZNF785

Column: pgen.1011407.s008.xlsx-AD_Kunkle2019_oligo_hmagma-gene_ensg; pgen.1011407.s008.xlsx-AD_Kunkle2019_oligo_hmagma-gene_name
Genes (15): APOC1, APOE, BIN1, CLASRP, CLPTM1, CLU, CRY2, FNBP4, HBEGF, LACTB2, MTSS2, NUP160, PICALM, RELB, TOMM40

Column: pgen.1011407.s008.xlsx-PD_oligo_hmagma-gene_ensg; pgen.1011407.s008.xlsx-PD_oligo_hmagma-gene_name
Genes (33): BCKDK, BCL7C, EFNA1, EFNA3, FAM47E, FAM47E-STBD1, FBXL19, FBXL5, GBA1, IGSF9B, KANSL1, KAT8, LMBRD1, MAP4K4, MAPT, METTL8, NCOR1, PDHB, PIGL, PRR14, PXK, SETD1A, SLC41A1, SLC50A1, SMIM15, SPATA22, TOX3, TRIM46, ZBED11, ZNF646, ZNF668, ZNF688, ZNF785

Column: pgen.1011407.s008.xlsx-MS_oligo_hmagma-gene_ensg; pgen.1011407.s008.xlsx-MS_oligo_hmagma-gene_name
Genes (37): BACH2, BRD2, CCHCR1, CIMAP1B, COL11A2, CTDSP2, DDR1, DIPK1A, GTF2H4, HLA-C, HLA-DMA, HSPA1A, HSPA1L, IP6K3, KAT5, L3MBTL3, MOG, MUCL3, MVP, NECAB1, PAGR1, PHGDH, PPT2, PRRT1, PRRT2, PSMB8, PSMB9, RELL2, RNASEH2C, RXRB, SFTA2, SOCS1, TAP1, TAP2, TCF19, TUBB, VARS2

Column: pgen.1011407.s008.xlsx-ALS_oligo_hmagma-gene_ensg; pgen.1011407.s008.xlsx-ALS_oligo_hmagma-gene_name
Genes (42): ATP5PD, C16orf86, C9orf72, CDR2L, CENPT, CLCN3, CSPG5, CYP27A1, DEGS1, EDC4, FGF11, FNBP1, GAB2, GPR107, HSPA1L, IFNK, IRF2, KANSL1, KCTD2, KICS2, MAP4, MAPT, MLF2, MOB3B, NEK1, NLK, NUTF2, PSKH1, PSMB10, PTBP2, SLC9A8, SMARCC1, SNAI1, SOWAHA, TECR, THAP11, TNFSF12, TNFSF12-TNFSF13, TTLL4, UQCRQ, USP35, ZSCAN16
